Paper: PMC6713336
Gene lists read by software from the paper's tables and supplementary files (Rummagene). Names were converted to human gene symbols, whatever the organism studied; row order is not kept.

Column: pone.0221776.s001.docx-0-Gene
Caption: For TP53, CCND1, FUS, YBX1, PTBP1, c-MYC and PKM2 RNA quantification (primers in **S1 Table**)  Sequence of the primers used in this work.(DOCX)  Click here for additional data file
Genes (7): CCND1 FUS MYC PKM PTBP1 TP53 YBX1
